Source: Rummagene, which extracts columns of genes from supplementary tables. Genes are given as human symbols even where the study used another organism, and not in the table's order.

Genes (439): A2M, AAK1, ABCB1, ACE, ACMSD, ACTA1, ADH1A, ADH1C, ADH4, ADORA2A, ADRA1A, ADRA1B, ADRA1D, ADRA2A, AKT1, ANG, APAF1, APBB1, APOC1, APOE, APP, ARNT, ASCL1, ATG16L1, ATG3, ATG5, ATG7, ATN1, ATP13A2, ATP5F1A, ATP5F1B, ATP5F1C, ATP5F1D, ATP5F1E, ATP5MC1, ATP5MC2, ATP5MC3, ATP5PB, ATP5PD, ATP5PF, ATP5PO, ATXN1, ATXN2, ATXN3, B2M, BAD, BAX, BCHE, BDNF, BECN1, BST1, CACNA1A, CALCA, CAPN2, CASP3, CASP9, CAST, CBS, CCDC62, CCK, CCKAR, CCKBR, CCL2, CCL5, CCR2, CCR5, CD14, CDC42, CDK5R1, CH25H, CHAT, CHRNA3, CHRNA4, CHRNA5, CHRNB2, CHRNB4, CLU, CNR1, CNTF, COMT, COX4I1, COX4I2, COX5A, COX5B, COX6A1, COX6A2, COX6B1, COX6B2, COX6C, COX7A1, COX7A2L, COX7B, COX7C, COX8A, COX8C, COXFA4, CP, CR1, CR2, CRYZ, CST3, CTNNA3, CTSD, CXCL8, CYC1, CYCS, CYP19A1, CYP1A1, CYP1A2, CYP1B1, CYP2D6, CYP2E1, DAPK1, DBH, DCC, DCTN1, DDC, DECR1, DGKQ, DLG2, DLGAP1, DMTF1, DOCK5, DRD1, DRD2, DRD3, DRD4, DRD5, EFNA5, EIF4G1, ELAVL4, EN1, EPHA4, EPHB1, EPHB2, EPHX2, ESR1, ESR2, ETV6, FARP1, FBXO7, FCER2, FGF20, FMR1, FTH1, FTL, FTMT, FYN, GAA, GAB2, GAK, GATA2, GBA1, GCH1, GFRA2, GLA, GLUD2, GNA13, GNAI3, GOLM1, GPNMB, GPR37, GRIN1, GRIN2A, GRIN2B, GRK5, GRN, GSK3B, GSTA4, GSTM1, GSTM3, GSTO1, GSTO2, GSTP1, GSTT1, GSTZ1, HCRT, HDAC6, HFE, HIP1R, HIVEP3, HLA-DQA1, HLA-DQB1, HLA-DRA, HLA-DRB1, HLA-DRB5, HMOX1, HMOX2, HNMT, HOMER1, HP, HRH1, HSPA1A, HSPA1L, HSPA5, HSPA9, HTR2A, HTR2C, HTR6, HTRA1, HTRA2, HTT, ICAM1, IDE, IFNG, IGF2, IL10, IL18, IL1A, IL1B, IL1RN, IL2, IL4, IL4R, IL6, IMPA2, INPP4B, INS, IREB2, IRS1, ITGB2, KANK1, KANSL1, KCNE1, KCNE2, KCNH2, KCNQ1, KEAP1, KLC1, KRT20, LAMP3, LDLR, LINGO1, LMNA, LMX1B, LRRK1, LRRK2, LTA, MAGI1, MAOA, MAOB, MAPT, MC1R, MCCC1, MITF, MMP1, MMP3, MMRN1, MRAS, MSX1, MTHFD1, MTR, MTRR, MTX1, MYH13, MYOC, NAT2, NBN, NDUFA1, NDUFA10, NDUFA11, NDUFA12, NDUFA13, NDUFA2, NDUFA3, NDUFA5, NDUFA6, NDUFA7, NDUFA8, NDUFA9, NDUFAB1, NDUFB1, NDUFB10, NDUFB11, NDUFB2, NDUFB3, NDUFB4, NDUFB5, NDUFB6, NDUFB7, NDUFB8, NDUFB9, NDUFC1, NDUFC2, NDUFS1, NDUFS2, NDUFS3, NDUFS4, NDUFS5, NDUFS6, NDUFS7, NDUFS8, NDUFV1, NDUFV2, NDUFV3, NEDD9, NEFL, NEFM, NEGR1, NFE2L2, NFKB1, NGLY1, NOD2, NOS1, NOS3, NQO1, NQO2, NR4A2, NRCAM, NSF, NTNG1, NTRK3, NUDT1, OGG1, OPRM1, OTX2, PAK4, PAK5, PANK2, PARK7, PARP1, PCK1, PDXK, PHACTR2, PHOX2B, PICALM, PINK1, PITX3, PLA2G6, PLXNA2, PLXNC1, POLG, POMC, PON1, PPARG, PPARGC1A, PPID, PPP2R2B, PPP3CA, PRDM2, PRKCH, PRKN, PRNP, PSEN1, PSEN2, PTGS2, RAB29, RAC2, RET, RNF41, RRAS2, RUNX1, SCARB2, SCNN1B, SDHA, SDHB, SDHC, SDHD, SEMA5A, SERPINA3, SHH, SIAH1, SLC18A1, SLC18A2, SLC22A1, SLC25A31, SLC25A4, SLC25A5, SLC25A6, SLC2A9, SLC41A1, SLC6A3, SLC6A4, SLCO3A1, SLIT3, SMARCA2, SNCA, SNCAIP, SNCB, SOD2, SORCS1, SORL1, SPP1, SPR, SREBF1, SRGAP3, STAP1, STBD1, STX1B, SYN3, SYT11, TARDBP, TBP, TF, TFAM, TFB1M, TFB2M, TFCP2, TGFB2, TH, THAP1, TNF, TNFRSF1A, TNK1, TOR1A, TRAPPC4, TWNK, UBA1, UBA7, UBB, UBE2G1, UBE2G2, UBE2L3, UBE2L6, UBQLN1, UCHL1, ULK2, ULK3, UNC13B, UNC5C, UQCR10, UQCR11, UQCRB, UQCRC1, UQCRC2, UQCRFS1, UQCRH, UQCRQ, USP32, VCP, VDAC1, VDAC2, VDAC3, VDR, VEGFA, WFS1, WNT3, XBP1, ZFPM2
Column: 1751-0473-8-2-S5.xls-genes_parkinson-Benchmark_gene_list_for_Parkinson_s_Disease
Caption: All benchmark lists used in this work are available as Additional file **5**  Additional file 5Benchmark lists for Prostate Cancer and PD. Format: XLS. The spreadsheet contains the benchmark lists of genes and GO terms, considered trustable enough to use in comparisons between enrichment–based results and KDVS results. See Additional file 6 for more information  Click here for file

Genes (848): ABCA1, ABCB1, ABCE1, ABCG2, ACACA, ACACB, ACE, ACSL6, ACTN2, ACVR1, ACVR2A, ADAMTS9, ADH1A, ADH1B, ADH1C, ADH4, ADH5, ADH6, ADH7, ADIPOQ, ADIPOR1, ADRB2, AGT, AGTR1, AHR, AIFM1, AIP, AKR1C1, AKR1C2, AKR1C3, AKT1, AKT1S1, AKT2, AKT3, ALAD, ALDH18A1, ALDH1A1, ALDH1A2, ALDH1A3, ALDH1B1, ALDH2, ALDH3A1, ALDH3A2, ALDH3B1, ALDH3B2, ALDH4A1, ALDH5A1, ALDH6A1, ALDH7A1, ALDH8A1, ALDH9A1, ALOX12, ALOX5, ALOX5AP, AMACR, ANK2, ANXA2, APC, APEX1, APOE, APOL3, APTX, AR, ARAF, ARHGDIB, ARL11, ARMS2, ARNT, ARVCF, ATF4, ATG5, ATM, ATP5F1A, ATP5F1C, ATP5MC2, ATP5MF, ATP5PB, ATP5PF, ATP5PO, AURKA, AXIN2, BABAM2, BAD, BARD1, BAX, BCCIP, BCL2, BCL2L1, BCL2L13, BGLAP, BICD1, BID, BIK, BMAL1, BMPR1B, BNC2, BNIP1, BNIP3L, BRAF, BRCA1, BRCA2, BRIP1, BTBD10, C2, CAMK1D, CAPN10, CASP1, CASP10, CASP14, CASP2, CASP3, CASP4, CASP5, CASP6, CASP7, CASP8, CASP9, CASR, CAT, CAV1, CAV2, CBS, CCL2, CCL5, CCND1, CCNE1, CCNE2, CCR2, CCR5, CD14, CD226, CD44, CDH1, CDH13, CDK2, CDK7, CDKN1A, CDKN1B, CDKN2A, CDKN2B, CEP152, CFH, CFTR, CGA, CHEK2, CHGA, CHMP2B, CHST11, CHUK, CIDEB, CLOCK, CNTN1, COL18A1, COL1A1, COL4A2, COMT, COX11, COX4I2, COX6C, COX7A2L, CPNE3, CREB1, CREB3, CREB3L2, CREB3L3, CREB5, CREBBP, CRP, CRY1, CRY2, CSNK1E, CTBP2, CTNNB1, CTSB, CTSH, CUBN, CX3CR1, CXCL12, CXCL8, CYBB, CYP11A1, CYP11B2, CYP17A1, CYP19A1, CYP1A1, CYP1A2, CYP1B1, CYP24A1, CYP26A1, CYP26B1, CYP26C1, CYP27A1, CYP27B1, CYP2A13, CYP2A6, CYP2A7, CYP2B6, CYP2C18, CYP2C19, CYP2C8, CYP2C9, CYP2D6, CYP2E1, CYP2F1, CYP2R1, CYP2S1, CYP3A4, CYP3A43, CYP3A5, CYP3A7, CYP46A1, CYP51A1, CYP7B1, CYP8B1, DAB2IP, DAP3, DCLRE1C, DDIT4, DDX5, DHDH, DHFR, DHRS2, DHRS9, DLC1, DNMT3B, E2F1, E2F2, E2F3, E2F6, EGF, EGFR, EHBP1, EIF4EBP2, ELK4, EMP3, ENDOU, EP300, EPAS1, EPHB2, EPHX2, ERBB2, ERBB3, ERBB4, ERCC1, ERCC2, ERCC4, ERCC5, ERCC6, ERG, ESCO1, ESR1, ESR2, ESRRB, ETV1, ETV4, ETV5, EZH2, FANCD2, FANCG, FAS, FASLG, FASN, FDPS, FGF6, FGFR1, FGFR2, FGFR3, FGFR4, FH, FHIT, FLT1, FMO1, FMO3, FOLH1, FOXO1, FOXO3, FOXP3, FRZB, FSHB, FSHR, FSTL1, FTO, FUS, FUT2, FXN, G6PC2, GADD45A, GADD45B, GADD45G, GATA1, GATA2, GC, GCLC, GCLM, GCNT2, GDF15, GGT1, GHR, GHRH, GHRHR, GLRX, GLRX2, GLRX5, GNAS, GNB3, GNMT, GNRH1, GNRHR, GPRC6A, GPX1, GPX2, GPX3, GPX4, GRB2, GSK3B, GSPT2, GSR, GSS, GSTA1, GSTA2, GSTA3, GSTA4, GSTA5, GSTK1, GSTM1, GSTM2, GSTM3, GSTM4, GSTM5, GSTO1, GSTO2, GSTP1, GSTT1, GSTZ1, H2AX, HADHA, HAO2, HERC2, HFE, HHEX, HIF1A, HIF1AN, HLA-A, HLA-B, HLA-C, HLA-DRB1, HMGA2, HNF1B, HOXB13, HP, HPN, HRAS, HSD17B1, HSD17B12, HSD17B2, HSD17B3, HSD17B4, HSD3B1, HSD3B2, HSP90AA1, HSP90AB1, HSP90B1, HSPA1L, ICAM1, ICAM5, ID3, IDE, IFIH1, IGBP1, IGF1, IGF1R, IGF2, IGF2BP2, IGF2R, IGFALS, IGFBP1, IGFBP2, IGFBP3, IGFBP4, IGFBP5, IGFBP6, IKBKB, IKBKG, IL10, IL12RB2, IL13, IL16, IL18, IL1A, IL1B, IL1RN, IL2, IL21, IL2RA, IL2RB, IL4, IL5, IL6, IL6ST, INHA, INHBA, INHBB, INS, INSR, INSRR, IRAG1, IRAK1, IRAK4, IRS1, IRS2, ITGA2, ITGA6, ITGB1, ITGB3, ITPR2, JAZF1, JUND, KALRN, KAT2B, KCNJ11, KCNQ1, KDR, KIFAP3, KLF6, KLK1, KLK10, KLK11, KLK12, KLK13, KLK14, KLK15, KLK3, KLK5, KLK6, KLK7, KLK8, KRAS, KRT8, LEF1, LEP, LEPR, LGALS3, LHB, LHCGR, LIG3, LIG4, LMTK2, LPA, LPL, LRATD2, LRP2, LSP1, LTA, LTA4H, LZTS1, MACROD2, MACROH2A2, MAD2L2, MAGED1, MAOA, MAP2K1, MAP2K2, MAP3K1, MAP3K7, MAP4, MAP4K3, MAPK1, MAPK3, MAPKAP1, MAPT, MAT1A, MC1R, MC2R, MCAT, MDC1, MDM2, MDM4, MED1, MED13, MGMT, MGST1, MGST2, MGST3, MICA, MIF, MINPP1, MLH1, MLST8, MLXIPL, MMP1, MMP2, MMP7, MMP9, MMUT, MPO, MRE11, MSH2, MSH3, MSH6, MSMB, MSR1, MTAP, MTCP1, MTHFD1, MTHFR, MTOR, MTR, MTRR, MTSS1, MUC1, MUTYH, MYC, MYH11, NAT1, NAT2, NBN, NCAM1, NCOA1, NCOA2, NCOA3, NCOA4, NDUFA10, NDUFA5, NDUFA9, NDUFB2, NDUFB5, NDUFB6, NDUFB8, NDUFB9, NDUFC2, NDUFS1, NDUFS2, NDUFS4, NDUFS5, NDUFS6, NDUFV2, NDUFV3, NEIL3, NF2, NFE2L1, NFE2L2, NFE2L3, NFKB1, NFKBIA, NFYA, NFYB, NFYC, NKX3-1, NOS2, NOS3, NOTCH2, NOX1, NPAS2, NQO1, NR1I2, NR1I3, NR3C1, NRAS, NUDT11, OAS1, OGG1, PACSIN2, PAH, PALB2, PARP1, PCGF2, PDE11A, PDF, PDGFA, PDGFB, PDGFC, PDGFD, PDGFRA, PDGFRB, PDIA3, PDLIM5, PDPK1, PER1, PGK1, PGR, PIK3C2A, PIK3C2B, PIK3C3, PIK3CA, PIK3CB, PIK3CD, PIK3CG, PIK3R1, PIK3R2, PIK3R3, PIK3R4, PIK3R5, PIM1, PIP4K2C, PLAU, PLCB1, PMS2, PODXL, POLI, POMC, PON1, PON2, PON3, POU1F1, POU5F1B, PPARA, PPARG, PPARGC1A, PPARGC1B, PPFIBP1, PPP2CA, PPP2R2A, PRDX1, PRDX2, PRDX3, PRDX4, PRDX5, PRDX6, PRG2, PRKAA1, PRKAA2, PRKAB1, PRKAB2, PRKAG1, PRKAG2, PRKAG3, PRKCI, PRKCQ, PRKDC, PRL, PRLR, PSAP, PTEN, PTGS2, PTPN2, PTPN22, PTTG1, PXN, RAD17, RAD21, RAD50, RAD51, RAD52, RAD9A, RAF1, RAPGEF5, RASSF1, RB1, RBFOX2, RELA, RET, REV3L, RFC1, RFX6, RHBDL2, RHEB, RICTOR, RMI1, RNASE1, RNASEK, RNASEL, RNF146, ROBO2, RPN1, RPS6KA1, RPS6KA2, RPS6KA3, RPS6KA4, RPS6KA5, RPS6KA6, RPS6KB1, RPS6KB2, RPTOR, RUNX1, RXRA, RXRB, RYR1, SART1, SCN8A, SDHA, SDHB, SDHC, SELENOP, SEMA3B, SEMA3F, SERPINA1, SERPINA3, SERPINE1, SH2B2, SH3GL1, SHANK3, SHBG, SHMT1, SIRPB1, SIRT6, SKAP1, SLC17A6, SLC19A1, SLC22A2, SLC22A3, SLC25A12, SLC27A1, SLC27A2, SLC27A4, SLC27A6, SLC2A1, SLC2A12, SLC2A2, SLC2A4, SLC2A5, SLC2A8, SLC30A2, SLC30A5, SLC30A6, SLC30A7, SLC30A8, SLC30A9, SLC38A4, SLC39A13, SLC39A8, SLC4A7, SLC5A1, SLC5A2, SLC5A8, SLC6A4, SLCO1B3, SLCO2B1, SMAD3, SOD1, SOD2, SOD3, SOS1, SOS2, SOX5, SRD5A1, SRD5A2, SREBF1, SREBF2, SST, SSTR1, SSTR2, SSTR3, SSTR4, SSTR5, STAT1, STAT3, STK11, STN1, SULT1A1, SULT1A2, SULT1B1, SULT1C2, SULT1C3, SULT1E1, SULT2A1, SULT2B1, SULT4A1, SYK, TACC2, TBCA, TCF7, TCF7L2, TERT, TES, TET2, TGFA, TGFB1, TGFB3, TGFBR1, TGFBR3, TH, THBS1, THRA, TIMELESS, TIRAP, TLR1, TLR10, TLR2, TLR3, TLR4, TLR5, TLR6, TLR7, TLR8, TLR9, TMPRSS2, TNF, TNFRSF10A, TNFRSF10B, TNFRSF11B, TNFSF10, TNFSF9, TOX3, TP53, TP53AIP1, TP53BP1, TP53BP2, TP63, TP73, TPMT, TPT1, TRPV6, TSC1, TSC2, TSPAN8, TTLL1, TTPA, TUB, TXN, TXNRD1, TXNRD2, TYMS, TYR, UCP2, UGT1A1, UGT1A10, UGT1A4, UGT1A9, UGT2A1, UGT2A3, UGT2B10, UGT2B11, UGT2B15, UGT2B17, UGT2B28, UGT2B4, UGT2B7, UGT8, UQCRB, UQCRFS1, USP7, VDR, VEGFA, VHL, VKORC1, WFS1, WRN, WWOX, XPC, XPR1, XRCC1, XRCC3, XRCC4, XRCC5, XRCC6, ZFHX3, ZHX2, ZNF263
Column: 1751-0473-8-2-S5.xls-genes_prostate_cancer-Benchmark_gene_list_for_Prostate_Cancer

Paper: PMC3605163
